Paper: PMC12560344
Source: Rummagene, which extracts columns of genes from supplementary tables. Genes are given as human symbols even where the study used another organism, and not in the table's order.

Column: 40246_2025_840_MOESM2_ESM.xlsx-Supplementary_Table_1-Supplementary_table_1_Identification_of_43_genes_as_risk_factor_by_sunivariate_Cox_regression_analysis
Genes (42): AMOTL2, B4GALT5, CSTF1, CTNNBL1, DDX27, EXOSC3, IDO1, IFT52, IRF7, KCNAB2, LSM14B, LZTS3, MLLT6, MOCS3, MRGBP, MX1, MX2, NAPB, OSBPL2, PCIF1, PEDS1, PFDN4, PTPN1, RAE1, RTF2, SERINC3, SLC35A2, SLC35H1, SNX21, SPATA2, SPATA25, STK4, SYS1, TOMM34, TPD52L2, TTPAL, UBE2C, WDR45, YWHAB, ZBP1, ZSWIM1, ZSWIM3
